Paper: PMC9868518
Source: Rummagene, which extracts columns of genes from supplementary tables. Genes are given as human symbols even where the study used another organism, and not in the table's order.

Column: 291_2023_Article_705.nxml--Scenario_1
Caption: the probabilities, and weighting them depending on the relative probability of occurrence of two (6**7**)  Scenarios testedS11S12S13S14S15S16S17S18S19S20
Genes (7): RPS13, RPS15, RPS16, RPS17, RPS18, RPS19, RPS20
